Source: Rummagene, which extracts columns of genes from supplementary tables. Genes are given as human symbols even where the study used another organism, and not in the table's order.

Genes (30): PANK2 SLC12A2 RPS6KA3 GRIN2B PUF60 AMT RPE65 ABCC8 MAPK8IP3 TUBB2A TNXB MYO6 ANK2 CACNA1E KCNMA1 DNM1 PKD1 RYR1 NF1 SDHA MN1 CPT2 EBF3 PTPN11 POLR3B CACNA1F SCN9A LARS2 DICER1 MAST3
Column: v1.xml-Table_A1-Gene

Genes (64): KDM6A OCA2 TCF20 QRICH1 NBEA PTEN MN1 CREBBP GRIN2B DNM1 WDR26 MAST3 EBF3 TUBB2A SHANK3 CACNA1F PUF60 SATB2 POLR3B RPS6KA3 TNXB FOXP1 SCN2A NF1 MYO6 AMT RPE65 CBL TRIO RYR1 CAMK2A SPEN ANK2 CHD8 PANK2 KCNMA1 STXBP1 CDK8 ABCC8 PKD1 TCF4 DICER1 MAPK8IP3 TAOK1 CUL3 SDHA CTNNB1 SLC12A2 PTPN11 CACNA1E NAA15 SCN9A BCL11A ARID1B MECP2 CHD2 FBXW11 SYNGAP1 ZMIZ1 CPT2 LARS2 KMT2C IQSEC2 EP300
Column: v1.xml-Table_1-Gene

Paper: PMC13665253
